Gene lists read by software from the paper's tables and supplementary files (Rummagene). Names were converted to human gene symbols, whatever the organism studied; row order is not kept.

Genes (785): ABCB9, ABHD11, ABHD18, ABI2, ABLIM1, ABLIM2, ABR, ACER3, ADAM17, ADAT1, ADCY2, ADD1, ADD2, ADGRB3, ADSS2, AEBP2, AGAP1, AGBL4, AGPAT4, AGTPBP1, AHCYL2, AHI1, AJAP1, AK3, AKAP6, AKT3, ALDH4A1, ANAPC16, ANAPC5, ANK2, ANK3, ANKDD1A, ANKH, ANKRD17, ANKRD30BL, ANKRD36, ANKRD36C, ANKRD42, ANKS1B, ANXA9, AP2A2, AP4S1, APP, ARHGAP32, ARHGAP44, ARHGEF4, ARID1B, ARID4B, ARIH1, ARIH2, ARL10, ARL17B, ARMH4, ARRB1, ARSD, ASAH1, ASB3, ASPH, ASXL1, ATF2, ATP1B1, ATP5F1A, ATP9A, ATRNL1, ATXN2, ATXN3, ATXN7L1, AVL9, BASP1, BBS2, BCKDHB, BCL2, BCR, BFAR, BPTF, BRAF, BRSK1, BRWD1, BTBD9, BTRC, C10orf90, C3orf38, CABP1, CACNA1A, CACNA1B, CACNA1I, CACNA2D1, CACNA2D3, CACNB1, CACNB2, CACNG7, CADM2, CADPS, CALCOCO2, CAMK1D, CAMK2D, CAMK2G, CAMSAP2, CAPS2, CASP8, CBFA2T2, CBLB, CBR4, CBY1, CC2D1B, CC2D2A, CCDC50, CCDC66, CCNH, CCSER1, CDC14B, CDC27, CDC42, CDC42BPA, CDC73, CDH12, CDH18, CDH19, CDH20, CDH9, CDK19, CDKL2, CEACAM19, CELF2, CENATAC, CEP104, CEP350, CEP43, CEP78, CERCAM, CERS4, CERS5, CES4A, CFAP36, CHRM3, CHST11, CHTOP, CLASP2, CLCN3, CLDN12, CLK4, CLSTN1, CMYA5, CNOT4, CNRIP1, CNTNAP2, COG7, COL4A5, CPEB3, CPEB4, CPLX1, CRACDL, CRLF3, CSAD, CSMD1, CSNK1A1, CTNNA2, CTNNB1, CTNND2, CWC15, CYP20A1, CYRIB, DAAM1, DCAF6, DDHD2, DDI2, DDX52, DDX6, DENND3, DENND4A, DIP2B, DLG2, DLGAP1, DLGAP2, DNAAF9, DNAJC28, DNAJC5, DNAJC6, DNM1, DOCK3, DOCK5, DPP10, DPP6, DSCAM, DSCAML1, DTNA, DYNC1H1, ECHDC2, EFHD1, EFNA5, EHBP1, EIF4E, EIF4G3, ELFN2, ELMOD1, ELOVL5, ENPP2, EP400, EPB41, ERBB4, ERBIN, ERC2, ESYT2, EVI5, EXOG, EZR, FADS2, FAM13B, FAM168A, FAM171A1, FAM193A, FARP1, FBH1, FBXL17, FBXL5, FBXL7, FBXO34, FBXW2, FCGBP, FGF12, FGF14, FHIT, FLYWCH2, FMN2, FMNL2, FOXO1, FRMD4A, FRMD5, FRMPD4, FTO, FUT9, FZD3, GAA, GAB1, GABRB1, GABRB3, GAN, GAREM1, GARNL3, GAS7, GATAD2B, GBP4, GFM1, GFOD2, GGA2, GIGYF2, GIPC1, GLIS3, GLS, GNAQ, GNB1, GNPTAB, GOLGA4, GOLM2, GPATCH8, GPM6A, GPR85, GPSM1, GRAMD2B, GRIA1, GRIA2, GRIA3, GRIK2, GRIN2A, GRK4, GSTA4, H6PD, HABP4, HADHB, HAPSTR1, HARS1, HDAC5, HDLBP, HECTD4, HECW2, HELZ, HEPACAM, HERC1, HERC4, HIF3A, HIVEP2, HLA-A, HLA-B, HLA-C, HLA-DOA, HLA-DQB1, HLA-E, HNRNPC, HP1BP3, HPRT1, HRH2, HS6ST3, HSPA12A, HSPD1, HTR1E, ICA1L, ICMT, IFT122, IGSF9B, IL1RAPL1, IL3RA, IL6ST, INIP, INTS11, INTS8, IQCJ-SCHIP1, IQCK, IRAK1BP1, IRF2BPL, ISCA1, IST1, ITCH, ITFG1, ITGA1, ITPKB, JAK1, JAM3, JMJD1C, JMY, KANSL1, KAT8, KATNBL1, KAZN, KCNH7, KCNIP4, KCNJ3, KCNK1, KCNMA1, KCNMB4, KCNQ2, KCTD16, KDM6A, KHDC1, KHDRBS1, KHDRBS2, KIAA0319, KIAA0513, KIAA1755, KIF1B, KIF3A, KIF3C, KLHDC1, KMT2C, KPNA1, KRABD2, LAIR1, LARS1, LCOR, LHFPL6, LINC02210-CRHR1, LRP1B, LRPAP1, LRRC37A3, LRRTM4, LSAMP, LUC7L, MACF1, MAGI2, MAN1C1, MAN2A1, MAP2K4, MAP2K5, MAP3K2, MAP3K5, MAP4K4, MAP7, MAPK10, MAPK12, MARK3, MAST4, MBD5, MBNL1, MDGA2, MED13, MED13L, MED28, MEF2A, MEF2C, METTL6, MGAT5B, MGRN1, MGST3, MIA2, MICAL3, MKNK1, MLLT10, MON2, MORF4L1, MORN1, MPHOSPH9, MRPL17, MRPL36, MSI2, MTHFD1, MTHFD2L, MTMR7, MTUS1, MYEF2, MYO5A, MYO9B, MZF1, N4BP2L2, NAA50, NAE1, NALF1, NAP1L4, NAV2, NAV3, NBEA, NCOA1, NDE1, NDRG4, NEBL, NEGR1, NELL2, NFAT5, NFATC2IP, NFIA, NKAIN2, NKAIN3, NKTR, NLGN1, NOM1, NOP10, NOP58, NOS1, NPAS3, NPL, NPLOC4, NPM2, NQO2, NR1D2, NRG3, NRXN3, NSD2, NSD3, NT5C2, NTRK2, NUCKS1, NUP153, OCIAD1, OGA, OLA1, OPCML, ORC3, OSBP2, OSBPL9, OSGEP, OTUD7A, OTUD7B, P2RX7, PAAF1, PACRGL, PAFAH1B1, PBX1, PCDH9, PCID2, PCM1, PCNP, PCNX2, PDE1A, PDE4D, PDE8A, PDS5A, PDXDC1, PDZD2, PEX13, PEX26, PGBD4, PGK1, PHACTR1, PHC2, PHTF1, PI4KA, PICALM, PIK3R1, PITPNC1, PKD2, PKNOX1, PLCB1, PLCL1, PLCXD1, PLD3, PLEKHA5, PLEKHH1, PLLP, PLXDC2, PNMA8A, POFUT4, POGZ, POMZP3, POU6F1, PPHLN1, PPIL3, PPM1E, PPP1R12A, PPP1R9A, PPP2R2B, PPP4R1, PPP4R2, PPP6R2, PRDM2, PREX2, PRICKLE2, PRKCA, PRKCB, PRKCSH, PRKRIP1, PRRC2B, PRUNE2, PSEN1, PSMD11, PSMD12, PSME4, PSPH, PTCH2, PTDSS2, PTK2, PTN, PTPRA, PTPRD, PTPRG, PTPRJ, PTPRN2, PTTG1IP, PUM3, PWWP3A, PXK, QDPR, R3HCC1, R3HDM1, R3HDM2, RAB1A, RAB3GAP1, RABEP1, RAD54L2, RAD9A, RALGDS, RAPGEF4, RAPGEF5, RASAL2, RBBP4, RBFOX1, RBFOX2, RBFOX3, RBL2, RBM39, RBM4, RBM6, RERE, REXO1, REXO2, RGPD8, RGS4, RHOT1, RICTOR, RIMS2, RNF152, RNF19A, RNF220, ROBO2, ROCK1, ROCK2, RORA, RPA1, RPL34, RPP14, RPP30, RPS20, RPS6KA2, RPS6KC1, RTN3, RUFY2, RUFY3, RYR2, S100PBP, SAFB2, SAMD12, SATB2, SBF2, SCAF8, SCN1A, SDCCAG8, SEC14L1, SERINC5, SESN3, SESTD1, SETBP1, SETD5, SGIP1, SGK1, SH3GL3, SH3PXD2A, SHISA9, SHOC1, SIK3, SIPA1L1, SIRAL2, SKI, SLC1A2, SLC20A1, SLC24A2, SLC25A53, SLC27A1, SLC30A9, SLC35F5, SLC37A2, SLC39A10, SLC39A11, SLC44A1, SLC5A11, SLC8A1, SMYD3, SNX1, SNX14, SNX19, SNX22, SOBP, SORBS1, SORBS2, SORL1, SPARCL1, SPG11, SPOCK1, SPPL2A, SPPL3, SPTBN1, SRP9, SRPK2, SRSF4, SSBP1, SSBP2, ST6GALNAC5, ST8SIA5, STAM2, STK35, STRN3, SULT1A1, SUN1, SYAP1, SYN2, SYN3, SYT1, SYT7, TACC1, TAFA1, TAFA2, TAMM41, TANC1, TAOK1, TARBP1, TASOR, TATDN1, TBC1D16, TBC1D5, TBL1XR1, TCF12, TCF4, TCFL5, TECR, TENT2, TFDP2, TJP1, TLCD3A, TMCC1, TMEFF2, TMEM106B, TMEM130, TMEM132B, TMEM165, TMEM245, TMEM25, TMEM41B, TMEM63A, TMOD1, TNKS, TNKS2, TNRC18, TNRC6A, TNRC6B, TNRC6C, TPCN1, TPD52, TRAF3, TRAPPC5, TRIM13, TRIM27, TRIM37, TRIM9, TRMT2B, TRMT61B, TRMT9B, TRPM7, TSC22D1, TSLIG1, TSLIG3C, TSPAN5, TTC5, TTYH1, TYRO3, UBA1, UBE2B, UBE2D3, UBE2H, UBE2K, UBE3A, UBR5, UBXN4, UBXN7, UFD1, UGGT2, UNC5D, UNK, USP22, USP33, USP34, USP47, USP48, USP54, VEZT, VIPR1, VOPP1, VPS13A, VPS29, VPS35L, VPS36, VPS51, VPS54, VSNL1, WDFY3, WDR17, WDR20, WWOX, YJU2B, YPEL2, YY1AP1, ZBTB4, ZC3H14, ZCCHC7, ZDHHC11, ZDHHC14, ZER1, ZFAND1, ZFHX4, ZFR, ZFYVE26, ZKSCAN1, ZMYM2, ZMYND11, ZMYND8, ZNF133, ZNF160, ZNF235, ZNF248, ZNF25, ZNF254, ZNF329, ZNF346, ZNF429, ZNF431, ZNF461, ZNF483, ZNF484, ZNF493, ZNF506, ZNF518A, ZNF527, ZNF528, ZNF546, ZNF557, ZNF559-ZNF177, ZNF609, ZNF611, ZNF626, ZNF638, ZNF701, ZNF708, ZNF714, ZNF737, ZNF785, ZNF83, ZNF84, ZNF846, ZSWIM1, ZSWIM6
Column: ALZ-21-e70452-s002.xlsx-Table_S19-Unnamed_6

Genes (1342): ABLIM1, ABR, ACER3, ACIN1, ACOT8, ACOX1, ACSL3, ACYP1, ACYP2, ADAM10, ADAM19, ADCY2, ADD2, ADD3, ADGRB3, ADGRL3, ADIPOR2, ADNP, AEBP2, AFDN, AFF1, AFF3, AFMID, AGAP1, AGBL4, AGFG2, AGO3, AHCYL1, AHCYL2, AJAP1, AK5, AKAP10, AKAP6, AKAP8L, AKAP9, AKIRIN1, AKT3, ALS2, AMD1, AMN1, AMZ1, AMZ2, ANAPC16, ANAPC7, ANK2, ANKDD1A, ANKH, ANKIB1, ANKMY2, ANKRD10, ANKRD12, ANKRD13D, ANKRD17, ANKRD24, ANKRD28, ANKRD30B, ANKRD30BL, ANKRD42, ANKS1B, ANKS3, ANLN, ANXA7, AP1S2, AP3B2, AP3D1, APBB2, APC, APOOL, APP, AQP4, ARHGAP21, ARHGAP23, ARHGAP26, ARHGAP32, ARHGAP35, ARHGAP5, ARHGEF2, ARHGEF4, ARID1B, ARID4B, ARIH1, ARL10, ARL15, ARPP21, ASAH1, ASB3, ASH1L, ASIC2, ASXL1, ATAD1, ATAD5, ATG13, ATG4C, ATM, ATOSA, ATP10A, ATP13A4, ATP2A2, ATP8A1, ATP8A2, ATP9A, ATPAF1, ATR, ATRNL1, ATXN10, ATXN2, AUH, AUTS2, AVL9, AZIN2, BAALC, BASP1, BAZ2A, BAZ2B, BBS2, BCAS1, BCAS3, BCL2, BDH1, BDP1, BICD1, BICRAL, BIRC6, BLTP3B, BMPR2, BORCS5, BPTF, BRD1, BRD4, BRINP2, BRINP3, BROX, BRSK1, BRWD1, BSN, BTAF1, BTBD9, BTRC, C10orf90, C12orf76, C15orf40, C19orf12, C1orf159, C1orf21, C2orf92, CA5B, CACNA1A, CACNA1B, CACNA1C, CACNA1I, CACNA2D1, CACNA2D3, CACNB2, CACNB4, CADM2, CADPS, CALCOCO2, CAMK1D, CAMK2G, CAMK4, CAND1, CARD8, CATSPER2, CBFA2T2, CBFB, CBLN2, CCAR1, CCDC136, CCDC57, CCDC85A, CCDC88A, CCNI, CCNY, CCSER1, CD46, CD47, CDC14B, CDC27, CDC42BPA, CDH10, CDH12, CDH18, CDH20, CDH9, CDK12, CDK13, CDK17, CDK19, CDK8, CDKL2, CDR2, CDS2, CELF1, CELF2, CENPC, CEP170, CEP350, CEP70, CEP78, CEP95, CEP97, CERCAM, CERS4, CERS5, CFLAR, CHD9, CHKA, CHL1, CHN1, CHRM3, CHST6, CHSY3, CHTOP, CIBAR1, CIT, CLASP1, CLASP2, CLDN12, CLEC16A, CLHC1, CLIP1, CLIP4, CLK1, CLPB, CLSTN1, CNKSR2, CNN3, CNNM2, CNOT2, CNOT9, CNR1, CNTN1, CNTNAP2, CNTNAP5, COL4A5, COLGALT2, COMMD1, COP1, COQ4, COQ6, CPE, CPEB2, CPEB3, CPEB4, CPLANE1, CPOX, CPSF7, CPT1A, CRACDL, CREB5, CREG2, CRK, CRLF3, CRTC3, CSAD, CSF2RA, CSGALNACT1, CSMD1, CSNK1A1, CSPP1, CSRP1, CTDSPL, CTNNA2, CTNNAL1, CTNNB1, CTNND2, CTSB, CTSS, CUL5, CYFIP2, CYP20A1, CYP4X1, DAPK1, DCAF16, DCAF6, DCAKD, DCLK2, DDHD2, DDX55, DELE1, DENND3, DENND5A, DENND5B, DENR, DFFA, DGKB, DHRS4L2, DHTKD1, DIDO1, DIP2B, DIP2C, DLG1, DLG2, DLGAP1, DLGAP2, DNAAF9, DNAJC21, DNAJC24, DNHD1, DNM1, DNM1L, DOCK10, DOCK3, DOCK4, DOCK7, DOCK9, DPP10, DPP6, DPYD, DPYSL2, DSCAM, DST, DTNB, DYNC1H1, DYNC2I1, ECPAS, EDIL3, EEIG1, EFHD1, EFR3A, EIF3E, EIF3K, EIF4E, EIF4G3, ELAVL3, ELF2, ELMO1, ELOVL5, ELOVL7, EML6, EMP2, ENOSF1, ENOX1, ENSA, ENTREP1, EPB41L2, EPB41L5, EPC1, EPC2, EPN2, EPS15, ERBB4, ERBIN, ERC1, ERC2, ETNPPL, EVI5, EXD2, EXT1, EZR, F11R, FAABTP, FAF1, FAM133B, FAM168A, FAM169A, FASTKD1, FBXL17, FBXL2, FBXL20, FBXL7, FBXO11, FBXO2, FCHO1, FEZ1, FGF12, FGF14, FGFR2, FIS1, FKBP3, FKBP5, FLNB, FMN2, FMNL2, FNBP1, FNIP2, FOCAD, FOLH1, FOXO3, FRMD4A, FRMD4B, FRMD5, FRMPD4, FRRS1L, FRYL, FSTL4, FUT8, FXR1, FYN, G3BP1, GAB1, GAB2, GABBR2, GABPB2, GABRB1, GABRB3, GALNT15, GALNT17, GANAB, GANC, GARNL3, GAS7, GATAD2B, GATD1, GDAP2, GEMIN6, GFM2, GFOD2, GFPT1, GGA2, GIGYF2, GIPC2, GJC1, GK, GK5, GLDN, GLE1, GLG1, GLRX3, GNA13, GNAI1, GNL3L, GNPNAT1, GNPTAB, GNPTG, GOLGA3, GOLGA4, GOLGA8N, GOLM2, GOLPH3, GPATCH8, GPC5, GPCPD1, GPHN, GPM6A, GPM6B, GPR135, GPRC5B, GRAMD2B, GRB2, GRIA2, GRIA4, GRID1, GRIK2, GRIN2A, GRIP1, GRIPAP1, GRM1, GRM5, GRM7, GRSF1, GSK3B, GSPT1, GTF2I, H6PD, HABP4, HACE1, HACL1, HAGH, HAPSTR1, HBP1, HECTD4, HECW1, HEMK2, HERC1, HERC4, HERPUD1, HIF1A, HIF3A, HIPK2, HLA-A, HLA-B, HLA-DOA, HM13, HMGB1, HNRNPA3, HNRNPC, HNRNPF, HNRNPH1, HOMER2, HPN, HS6ST3, HSD17B12, HSPA4, HSPA4L, HSPD1, HTR1E, HUWE1, HYCC2, ICA1L, IL17RD, IL1RAPL1, IL3RA, IMMP2L, ING5, INIP, INSR, INTS11, INTS8, IP6K1, IP6K2, IQCJ-SCHIP1, IQCK, IQGAP1, IQSEC1, IRAK1BP1, IST1, ITCH, ITFG1, ITGA1, ITIH5, JAK1, JAM3, JAZF1, JMJD1C, KALRN, KANSL1, KANSL1L, KANSL3, KAT2B, KAT6A, KAT6B, KATNAL1, KATNBL1, KATNIP, KAZN, KCNC2, KCNC3, KCND2, KCNH7, KCNIP4, KCNK1, KCNMA1, KCNMB4, KCNQ3, KCNQ5, KCTD16, KCTD3, KCTD8, KDM6A, KHDRBS3, KIAA1143, KIAA1549L, KIAA1755, KIDINS220, KIF13A, KIF1B, KIF1C, KIF21A, KIF3A, KIRREL3, KLHDC1, KLHDC4, KLHL23, KLHL24, KLHL27, KLHL32, KMT2C, KMT2E, KPNA3, KPNA5, LAMP2, LARGE1, LARP1, LARP1B, LATS1, LCA5, LCOR, LGI1, LGI4, LHFPL4, LIMD1, LINC02210-CRHR1, LINGO2, LIPA, LMBR1, LMF1, LMTK2, LNPK, LONP2, LPAR1, LPGAT1, LRCH3, LRFN5, LRIG1, LRP1B, LRP2BP, LRP4, LRRC34, LRRC4C, LRRC7, LRRFIP2, LRRTM4, LSAMP, LTBP3, LUC7L, LUC7L3, MACF1, MADD, MAGI2, MAML1, MAN1A2, MAN2A1, MAN2A2, MAP3K10, MAP3K5, MAP4K3, MAP4K4, MAP4K5, MAP7, MAPK13, MAPK14, MAPK1IP1L, MAPK4, MAPK8, MAPK8IP3, MAPT, MARCHF1, MARK3, MASP1, MAVS, MBD5, MBNL2, MBOAT2, MDGA2, MDM4, MED13, MEF2A, MEF2C, MEF2D, MEIS3, METTL15, METTL16, METTL4, METTL6, METTL8, MFF, MFSD11, MGAT3, MIA2, MICAL3, MICU1, MICU2, MINDY2, MINDY3, MKKS, MKLN1, MLIP, MLLT3, MLXIPL, MMP16, MMS19, MNAT1, MOBP, MOK, MOSMO, MPC2, MPDZ, MPHOSPH9, MRE11, MRNIP, MRPS16, MRTFA, MRTFB, MSI2, MSRA, MTCL2, MTDH, MTFMT, MTHFD1, MTHFD1L, MTMR10, MTMR12, MTMR14, MTURN, MTUS1, MXI1, MYCBP2, MYO5A, MYO9A, MYOT, N4BP2L2, NAA20, NALF1, NAP1L4, NAPEPLD, NARF, NAV1, NAV2, NAV3, NBAS, NBPF3, NCAM1, NCAM2, NCBP1, NCKIPSD, NCOA1, NCOR1, NDRG2, NDUFAF5, NDUFB5, NDUFS1, NDUFS7, NDUFV3, NEBL, NEGR1, NEIL1, NELL2, NEO1, NF1, NFASC, NFAT5, NFIA, NKAIN2, NKTR, NLGN1, NLRP11, NMNAT2, NPAS3, NPIPB4, NPM2, NR2C1, NR3C1, NR3C2, NRG3, NRIP1, NRXN1, NRXN3, NSD1, NSD3, NSRP1, NUCKS1, NUMA1, NUMB, NUP153, NUP43, OLFM3, OPCML, OSBPL1A, OSBPL8, OXR1, PACS1, PACS2, PAFAH1B1, PAIP2, PAK1, PALLD, PAN3, PANK2, PARP4, PBLD, PBRM1, PBX1, PCDH7, PCDH9, PCF11, PCLO, PCMT1, PCNP, PCNT, PCNX2, PDE12, PDE1A, PDE4B, PDE4D, PDE5A, PDE8A, PDS5A, PDS5B, PDXDC1, PDXK, PDZD2, PGK1, PHACTR1, PHACTR3, PHACTR4, PHC2, PHC3, PHF14, PHF21A, PHIP, PHLPP1, PI4KA, PICALM, PIK3CB, PILRB, PIP4K2A, PIP5K1A, PITPNB, PITPNC1, PITPNM2, PKN2, PKNOX1, PKP4, PLA2G4C, PLBD2, PLCB1, PLCXD1, PLD3, PLEKHA5, PLIN4, PLLP, PLXDC2, POGZ, POLE2, POLR1A, POLR2D, POLR2F, POLR2H, POM121C, POPDC1, POU6F1, PPA2, PPARGC1A, PPFIA2, PPFIBP1, PPHLN1, PPM1E, PPM1L, PPP1CB, PPP1R12A, PPP1R16B, PPP1R21, PPP2R2B, PPP2R5A, PPP2R5C, PPP3CA, PPP3CC, PPP4R1, PPP4R2, PPP4R3B, PPP6R2, PPP6R3, PREX2, PRKACB, PRKAG2, PRKCA, PRMT7, PRRC2C, PRSS23, PSEN1, PSMC6, PSME4, PSPH, PTEN, PTGES3, PTK2, PTP4A2, PTPRD, PTPRG, PTPRJ, PTPRK, PTPRN2, PTPRO, PTPRS, PTPRT, PTPRZ1, PTTG1IP, PUM2, PUM3, PUS1, PWWP2A, PWWP3A, PXK, QKI, QSER1, QTRT1, R3HDM1, R3HDM2, RAB10, RAB11FIP4, RAB1A, RAB3GAP1, RAB3GAP2, RAB6A, RABGAP1L, RAD9A, RALGAPA1, RALYL, RAP1B, RAPGEF4, RAPGEF5, RAPH1, RARS2, RASA2, RASAL2, RBBP4, RBBP9, RBFOX1, RBFOX2, RBM39, RBM4, RBM6, RBPJ, RBX1, RC3H2, RCBTB1, RCC1, RCN2, RCOR3, RDX, REPS1, RERE, RESF1, RFTN2, RFXAP, RGS4, RGS6, RGS7, RHBDL2, RHEB, RHOQ, RIF1, RILPL1, RIMS1, RIMS2, RLF, RMND5B, RNASEH2B, RNF111, RNF114, RNF115, RNF125, RNF145, RNF149, RNF152, RNF170, RNF19A, RNF207, RNF213, RNF220, RNF34, ROBO2, ROCK1, RORA, RPAIN, RPAP2, RPP14, RPRD2, RPS6KA2, RPS6KB1, RPSA, RSPH3, RSRC2, RTN1, RTN3, RTN4, RUFY2, RUFY3, RUNX1T1, RYR2, RYR3, S100PBP, SAMD12, SANBR, SASH1, SCAI, SCAMP4, SCAMP5, SCAPER, SCD5, SCMH1, SEC11C, SEC14L1, SEC14L5, SEC24B, SEC31A, SELENOO, SELENOP, SENP2, SENP6, SEPTIN7, SERBP1, SERINC3, SERPINI1, SETBP1, SETD2, SETD3, SETD5, SETX, SF3B3, SFXN5, SGCZ, SGK1, SGK2, SGMS2, SGPP1, SGSM1, SH2B1, SH3BGRL, SH3GL3, SH3RF3, SHC3, SHE, SHISA9, SIK2, SIK3, SIPA1L1, SIRAL2, SIRT2, SLC12A6, SLC1A2, SLC20A2, SLC22A10, SLC22A23, SLC24A2, SLC25A12, SLC25A16, SLC25A27, SLC25A53, SLC26A2, SLC30A4, SLC31A2, SLC35E3, SLC35F1, SLC35F3, SLC35F5, SLC44A1, SLC4A10, SLC60A2, SLC6A8, SLC8A1, SLCO1A2, SLCO3A1, SMAD9, SMG1, SMN2, SMYD3, SNAPC3, SNRPD1, SNRPN, SNTG1, SNX19, SNX2, SNX22, SOBP, SORBS1, SORBS2, SORCS1, SORL1, SORT1, SOS1, SOX5, SPAG9, SPATA7, SPATS2, SPECC1, SPEN, SPG11, SPIDR, SPIN1, SPIRE1, SPOCK3, SPOP, SPPL2A, SPPL3, SPTBN1, SQSTM1, SRD5A3, SREBF2, SRFBP1, SRGAP2, SRP19, SRP9, SRPK1, SRPK2, SSBP2, SSH2, ST13, ST18, ST6GALNAC3, ST7L, STARD7, STAT3, STEEP1, STK39, STOX2, STRBP, STRN3, STX6, STXBP3, STXBP5L, SV2B, SYAP1, SYMPK, SYN2, SYNJ2, SYT1, SYT11, TAB2, TACC1, TAF1D, TAF8, TAFA1, TAFA2, TAMM41, TANC1, TANC2, TANK, TAOK1, TASP1, TBC1D1, TBC1D12, TBC1D15, TBC1D23, TBL1XR1, TCF12, TCP11L1, TENM2, TENM3, TENM4, TENT2, TEX10, TF, TFCP2, THOC5, THRA, THRB, TIAL1, TIAM2, TIMM50, TJP1, TLE4, TLK1, TLK2, TMCC1, TMEM108, TMEM132B, TMEM144, TMEM178B, TMEM192, TMEM41B, TMEM59, TMEM63A, TMEM67, TMEM8B, TMTC2, TMUB2, TNIK, TNPO1, TNRC6A, TOB2, TOP6BL, TPCN1, TPD52L2, TPPP, TPRN, TPTEP2-CSNK1E, TRAF3IP2, TRIM13, TRIM33, TRIM56, TRIM9, TRIO, TRMT11, TRMT61B, TRMT9B, TRPC4AP, TRPM7, TSC1, TSC22D1, TSC22D2, TSGA10, TSLIG1, TSPAN5, TTC1, TTC19, TTC28, TTC3, TTC39C, TTC5, TTC9C, TTLL11, TTLL7, TTPA, TTYH1, TUBB4A, TUT4, TXNDC15, TXNL1, TYRO3, TYSND1, UBA1, UBA2, UBAP1L, UBE2B, UBE2D2, UBE2D3, UBE2E1, UBE2E2, UBE2H, UBE2R2, UBE3C, UBE4B, UBQLN1, UBR1, UBR3, UBR5, UBXN4, UBXN7, UFSP2, UGCG, UGGT2, UGT8, UIMC1, ULK2, UNC5C, UNC5D, UNC79, UQCC1, USP24, USP25, USP30, USP33, USP34, USP48, USP54, VCAN, VOPP1, VPS13D, VPS36, VPS37B, VRK2, WAC, WASHC3, WBP1L, WDFY2, WDFY3, WDR11, WDR26, WDR31, WDR33, WDR47, WDR82, WDSUB1, WIPF2, WNK1, WWOX, XIAP, XKR4, XKR6, XPNPEP3, XPO1, YAF2, YEATS2, YIPF4, YJU2B, YLPM1, YPEL2, YWHAG, YWHAZ, ZBTB1, ZBTB14, ZBTB16, ZBTB20, ZBTB25, ZBTB38, ZBTB4, ZBTB41, ZBTB44, ZC3H14, ZC3H3, ZC3H6, ZCCHC7, ZDHHC11B, ZDHHC14, ZDHHC20, ZEB2, ZER1, ZFAND3, ZFP14, ZFP36L1, ZFR, ZFX, ZFYVE28, ZFYVE9, ZHX2, ZMYM1, ZMYM4, ZMYND8, ZNF100, ZNF138, ZNF140, ZNF141, ZNF148, ZNF207, ZNF234, ZNF235, ZNF25, ZNF250, ZNF251, ZNF254, ZNF264, ZNF273, ZNF292, ZNF318, ZNF326, ZNF33A, ZNF346, ZNF382, ZNF43, ZNF439, ZNF440, ZNF493, ZNF506, ZNF517, ZNF518A, ZNF528, ZNF529, ZNF532, ZNF546, ZNF555, ZNF562, ZNF566, ZNF583, ZNF586, ZNF608, ZNF609, ZNF611, ZNF626, ZNF680, ZNF681, ZNF701, ZNF704, ZNF706, ZNF708, ZNF710, ZNF714, ZNF721, ZNF737, ZNF814, ZNF846, ZNF875, ZNF891, ZNF91, ZNFX1, ZNG1E, ZNRF3, ZRSR2, ZSWIM5, ZSWIM6, ZZZ3
Column: ALZ-21-e70452-s002.xlsx-Table_S20-Unnamed_6

Genes (842): AARS1, ABCA5, ABI2, ABLIM1, ABLIM2, ABR, ABTB1, ACOT11, ACOT9, ACTR3B, ADAMTS4, ADARB2, ADCY2, ADGRB3, ADGRL3, ADNP, AEBP2, AFF4, AFMID, AGBL4, AGO1, AGO3, AHI1, AK5, AKAP6, AKAP8L, AKIRIN1, AKT2, AKT3, AMZ2, ANAPC5, ANK2, ANK3, ANKRD12, ANKRD13C, ANKRD17, ANKRD24, ANKRD30BL, ANKS1B, ANXA7, ANXA9, AOPEP, AP1M1, AP3D1, APC2, APOL1, APOL6, AQP4, ARHGAP26, ARHGAP39, ARHGAP44, ARID1B, ARL14EP, ARL15, ARL17B, ARRDC1, ASAP1, ASH1L, ASIC2, ASPH, ASXL2, ATG4C, ATG7, ATP1B3, ATP2B1, ATP6V1C1, ATP8A2, ATPAF1, ATPSCKMT, ATRNL1, ATRX, ATXN1, AVL9, BASP1, BBS2, BCAS4, BCL2L1, BDP1, BICRA, BIRC6, BPTF, BRWD1, BTRC, C10orf90, C2orf80, C3orf49, CACNA1A, CACNA1B, CACNB2, CACUL1, CADM2, CADPS, CAMK1D, CAMSAP2, CASP10, CATSPER2, CBLN2, CBX7, CBY1, CC2D2A, CCDC28A, CCDC50, CCDC57, CCDC88A, CCDC92, CCNH, CCSER1, CDC25B, CDC42, CDC42BPA, CDH10, CDH18, CDH20, CDH9, CDK10, CDK13, CDKL1, CDKL2, CDR2, CELA2B, CELF4, CENATAC, CEP170, CEP70, CEP78, CEP97, CERS4, CERS5, CFDP1, CHKA, CHMP6, CHN1, CHRDL1, CLASP1, CLASP2, CLCN3, CLU, CNR1, CNTN1, CNTNAP2, COG7, COL4A5, COX18, COXFA4, CPEB3, CPLANE1, CPSF2, CPSF6, CPSF7, CRACDL, CRLF3, CSAD, CSDE1, CSMD1, CSRNP3, CTDSPL, CTNNA2, CTNND2, CTSA, CXADR, CYB5B, CYP20A1, CYRIB, DCAKD, DCLK1, DCTN2, DDTL, DENND5A, DENND5B, DGKI, DGKZ, DGLUCY, DIP2B, DIP2C, DLG2, DLGAP1, DLGAP2, DNAAF9, DNAJC2, DNAJC21, DNM1L, DOCK1, DOCK3, DOCK4, DOCK9, DOP1A, DPP10, DPP6, DPY30, DPYD, DPYSL2, DSCAM, DSCAML1, DST, DTWD2, DUSP16, DYNC1H1, DYNC1I2, DYNC2H1, DYNC2LI1, EDIL3, EFCAB11, EGLN3, EHBP1, EIF2AK2, EIF4G3, ELL2, ENOX1, ENSA, EPC1, EPHA10, ERBB4, ERCC6L2, EVI5, EXOSC10, EXOSC2, EZR, F11R, FADS6, FAIM2, FAM13B, FAM169A, FAM171A1, FARP2, FBXL4, FBXL5, FBXL7, FBXO11, FBXO2, FBXO42, FBXO9, FCGBP, FCHO2, FCHSD2, FECH, FEM1A, FERMT2, FGF12, FGF13, FGF14, FKBP5, FLRT2, FLYWCH2, FMNL2, FNIP2, FOXO3, FRMD4A, FRMD4B, FRMD5, FRMPD4, FRRS1L, FUT8, GAB2, GABBR1, GABPB2, GABRB3, GALNT11, GALNT17, GALNT9, GBP4, GDAP1, GFM2, GFOD1, GGCX, GIGYF1, GIGYF2, GIPC1, GLS, GNAO1, GOLGA3, GOLGA4, GOLGA8B, GOLM2, GOLPH3, GPALPP1, GPATCH8, GPBP1L1, GPCPD1, GPHN, GPI, GPM6A, GPM6B, GPR137C, GPR155, GPSM1, GRAMD4, GRIA1, GRIK2, GRIK5, GRIN2A, GRIP1, GRM5, GRM7, GSPT1, GTF2I, HACL1, HDAC3, HDIP1, HECW2, HEPACAM, HGSNAT, HIF1AN, HIVEP3, HLA-A, HLA-B, HLA-DQB1, HLA-E, HLTF, HM13, HNRNPA2B1, HOOK3, HP1BP3, HSPA12A, HSPD1, ICA1L, IFIT5, IFT22, IGF1R, IGSF9B, IL17RA, IL1RAPL1, IL3RA, ILDR2, ING5, INTS10, INTS15, IPO5, IQCJ-SCHIP1, IQSEC1, ITGAV, ITPKB, JAK1, JMJD1C, JPT1, KALRN, KANSL1, KAT6A, KAT6B, KATNBL1, KAZN, KCNC2, KCNIP4, KCNMA1, KCNQ2, KCNQ5, KDM4B, KDM6A, KHDRBS3, KIAA0930, KICS2, KIF1B, KIF3C, KIF5C, KIRREL3, KLC1, KLHDC1, KLHDC4, KLHL3, KMT2E, KPNA5, KRCC1, LARGE1, LARS1, LATS1, LCOR, LDLRAD4, LIMCH1, LMBR1, LNPEP, LPGAT1, LRFN5, LRP1B, LRP2BP, LRRC34, LRRC37B, LRRK2, LRRN2, LRRTM4, LSAMP, LSM14A, LSS, LUZP2, LYPD5, MACF1, MAGI2, MALSU1, MAN1A2, MAN1C1, MAP2K5, MAP4K4, MAP7, MAPK10, MAPK8IP3, MAPKAPK5, MARK3, MBD5, MBTPS1, MCF2L2, MCM3AP, MDM4, MEAF6, MEF2C, METTL4, METTL6, MFSD11, MGAT3, MICAL3, MICU1, MINDY3, MKLN1, MLH3, MLLT10, MLLT3, MNMIP1, MON2, MRAS, MREG, MRO, MSANTD3-TMEFF1, MTCH1, MTCH2, MTMR3, MTURN, MTUS1, MTUS2, MTX2, MVB12B, MYCBP2, MYH9, MYO5A, N4BP2L2, NAE1, NALF1, NAV3, NAXD, NCAM2, NCKAP1, NCOA1, NDRG1, NDRG2, NDRG4, NDST1, NDUFV3, NECAP2, NEGR1, NEMF, NETO1, NFASC, NFE2L2, NFIA, NKAIN2, NKAIN3, NKTR, NLGN1, NLK, NMNAT3, NOP58, NPAS3, NPEPPS, NPM2, NR1D2, NR3C1, NRG3, NRXN1, NRXN2, NRXN3, NSD3, NTM, NTRK2, NUP42, OCIAD1, OGA, OLA1, OLFM3, OPCML, OSBP2, OSBPL8, OSBPL9, OSGEP, OXR1, P2RX7, PACRGL, PADI2, PAFAH1B1, PAIP2, PAN3, PARVB, PCCB, PCDH7, PCDH9, PCM1, PCNT, PCSK7, PDE1A, PDE1C, PDE4B, PDE4D, PDE6B, PDPR, PDS5A, PEX1, PEX5L, PHACTR1, PHF14, PHF21A, PHF7, PHLPP1, PIP5K1A, PITPNC1, PKNOX1, PKP4, PLCB1, PLCL1, PLCXD1, PLEC, PLEKHA5, PNISR, POLE2, POLR1A, POLR2F, POM121, PPM1E, PPP1R12A, PPP1R15B, PPP1R9A, PPP2R2B, PPP2R2C, PPP2R3B, PPP2R5C, PPP3CA, PPP4R2, PPP6R2, PPP6R3, PRICKLE1, PRKCB, PRPF3, PRR14L, PRSS23, PRTFDC1, PRUNE2, PSEN1, PSME4, PSMG4, PSPC1, PTK2, PTP4A2, PTPDC1, PTPN14, PTPRD, PTPRG, PTPRJ, PTPRK, PTPRN2, PUM2, PUM3, PXK, R3HCC1, R3HDM1, R3HDM2, RAB11FIP3, RAB1A, RAB40C, RAB5A, RAD52, RAD9A, RALYL, RAMP1, RANBP9, RAP2B, RAPGEF5, RARS2, RASA1, RASA2, RASAL2, RBAK-RBAKDN, RBBP4, RBBP9, RBFOX1, RBFOX3, RBM14-RBM4, RBM26, RBM4, RBM6, RBPJ, RCAN2, RCL1, RCN2, RERE, RESF1, REXO1, RFX3, RFXAP, RGS17, RGS7, RIMS2, RIPOR1, RIPOR2, RLF, RMND5B, RNF125, RNF220, ROBO1, ROBO2, RORA, RPAP2, RPL27A, RPL34, RPRD2, RRP7A, RSPRY1, RTN3, RUFY2, RYR2, SAFB, SAMD12, SANBR, SARM1, SART3, SCAF8, SCAI, SCMH1, SEC11C, SEC14L5, SEC31A, SEC31B, SEC63, SELENOO, SEMA4B, SEMA4D, SEPTIN2, SEPTIN7, SERHL2, SETD3, SEZ6L2, SF3B3, SFSWAP, SGIP1, SGK1, SGK2, SGSM1, SH2B1, SH3GL2, SH3GL3, SH3PXD2A, SHANK2, SHISA9, SHPRH, SHTN1, SIK3, SKI, SLC24A2, SLC25A27, SLC29A2, SLC30A6, SLC35E3, SLC39A10, SLC39A11, SLC44A1, SLC44A5, SLC4A8, SLC60A2, SLC6A1, SLF2, SMAD2, SMG1, SMYD3, SNAI3, SNX1, SOBP, SORBS1, SOS1, SPAG9, SPATS2L, SPDYE6, SPIN1, SPTBN1, SPTBN2, SPTBN4, SRGAP3, SRPK2, SRSF8, SS18L1, SSBP2, SSR3, ST3GAL5, ST6GALNAC5, STAT3, STAU1, STK32A, STOX2, STRBP, STRN3, STRN4, STUM, STXBP1, STXBP3, SULT1A1, SUPT6H, SUPV3L1, SYNE1, SYNGR1, SYP, SYT1, TAB2, TAFA1, TAMM41, TANK, TAOK1, TASOR2, TATDN3, TAX1BP1, TBCA, TBL1XR1, TCAIM, TCF12, TCF4, TCFL5, TENM2, TENT2, TEP1, TFCP2, TFDP2, TGOLN2, THBS3, THRA, TIAM2, TJP1, TLN2, TMCC1, TMEM108, TMEM132B, TMEM178B, TMEM232, TMEM242, TMEM63A, TMTC2, TMTC4, TNFRSF10B, TNRC6A, TNRC6B, TNRC6C, TOM1L1, TOP3A, TOP6BL, TOR1AIP2, TOR1B, TPCN1, TPM3, TPTEP2-CSNK1E, TRAF3, TRAPPC5, TRIM56, TRIM9, TRIP10, TRMT61B, TRPS1, TSC1, TSC2, TSC22D1, TTC19, TTC39B, TTC39C, TTC5, TTC7B, TTLL11, TTLL7, TYRO3, UBA6, UBAP1L, UBE2B, UBE2K, UBE2R2, UBLCP1, UBP1, UBR3, UBXN7, UGCG, ULK1, ULK2, UNC5D, UNK, USP48, VOPP1, VPS4B, VPS8, VSNL1, WAC, WAPL, WDFY3, WDPCP, WDR33, WDSUB1, XKR6, XPO1, YAF2, YY1AP1, ZBED5, ZBTB1, ZBTB16, ZBTB37, ZC3H14, ZDHHC20, ZER1, ZFAND3, ZFPM1, ZFX, ZFYVE28, ZMYM2, ZMYND8, ZNF100, ZNF169, ZNF207, ZNF248, ZNF250, ZNF251, ZNF254, ZNF283, ZNF292, ZNF318, ZNF320, ZNF345, ZNF346, ZNF471, ZNF506, ZNF528, ZNF529, ZNF532, ZNF562, ZNF577, ZNF586, ZNF609, ZNF638, ZNF675, ZNF710, ZNF721, ZNF736, ZNF83, ZNF84, ZNF91, ZNG1B, ZRSR2, ZZZ3
Column: ALZ-21-e70452-s002.xlsx-Table_S21-Unnamed_6

Paper: PMC12238832 (part 6 of 11)
